Source: Rummagene, which extracts columns of genes from supplementary tables. Genes are given as human symbols even where the study used another organism, and not in the table's order.

Genes (20): AHRR AQP3 BCL3 KCNS3 KSR1 MIDEAS MXD3 MYO1G PIK3IP1 PIM2 POLK PPP1R3G RARA RPS6KA2 SBNO2 SH2B2 SLC1A5 SOCS3 TNIP2 ZC3H12D
Column: pone.0166015.s001.docx-1-gene
Caption: We identified correlations ≥ 0.8 with SNPs (listed in Table A in **S1 File**)  Supplementary Material.File A in S1 File. Significant associations (Benjamini Hochberg corrected) between CRP and DNA methylation sites in the KORA F4 discovery study. File B in S1 File. Study Populations. File C in S1 File. Measurement of CRP. File D in S1 File. Assessment of DNA methylation data in KORA F4, EPICOR, and TwinsUK using the Illumina HumanMethylation450 BeadChip. Table A in S1 File. Associations between CRP and DNA methylation sites in the KORA F4 discovery study (n = 1741) after additional adjustments. Table B in S1 File. Significant associations (Benjamini Hochberg corrected) between CRP and DNA methylation sites in the KORA F4 discovery study. Table C in S1 File. Associations between CRP and DNA methylation sites in the LMU liver cohort. Table D in S1 File. Sequences of PCR tagged primers used for EpiTYPER methylation analysis, product size of each amplicon, and informative CpG sites per amplicon. Table E in S1 File. Primers and probes for quantitative PCRs. Figure A in S1 File. Expression of AQP3 and SOCS3 (normalized to μg input RNA) in different human tissues (human brain, heart, lung, kidney, small intestine, adipose tissue, skeletal muscle) and blood cell types (peripheral blood mononuclear cells (PBMC), CD14-, CD19-, CD3-, CD4-, CD8-positive cells, and regulatory T-cells).(DOCX)  Click here for additional data file

Paper: PMC5100881
